Paper: PMC12574706
Source: Rummagene, which extracts columns of genes from supplementary tables. Genes are given as human symbols even where the study used another organism, and not in the table's order.

Column: fcaf388_supplementary_data.pdf-1-Unnamed_3
Genes (6): JAM2, MYORG, PDGFB, PDGFRB, SLC20A2, XPR1
